Paper: PMC4471085
Gene lists read by software from the paper's tables and supplementary files (Rummagene). Names were converted to human gene symbols, whatever the organism studied; row order is not kept.

Column: pone.0128688.pdf-2-Unnamed_1
Genes (40): ALDOA, B3GLCT, CCNB2, CCSER1, CIB2, CRADD, DERA, DNAH3, EDAR, EEFSEC, EIF3F, EXOC6B, GHR, HERC3, HMGB1, IGSF10, IL33R, MICAL3, NTN4, NUDT9, PCED1B, PDZRN4, PLCE1, PLSCR2, RPL7, SCAP, SETD6, SLC16A1, SLC27A6, SLC8A3, SPTAN1, SPTBN5, STK32B, SUFU, TECRL, TMC2, TMEM154, TPTE2, TRHR, TRIOBP

Column: pone.0128688.pdf-3-Unnamed_3
Genes (6): CAPN3, PHKG1, PRKAA1, SHISA9, SOCS3, TYRO3

Column: pone.0128688.s005.docx-0-Candidate_gene
Caption: and 32 candidate genes for GMM, AWD and CMF breed, respectively (Table 2, S1, **S2**)  The main candidate genes of specific selections in AWD.(DOCX)  Click here for additional data file
Genes (28): ARFGAP3, B3GLCT, CBLB, CCNJ, CHCHD6, CIB2, CSF2RA, DNAH3, DOCK4, FLT1, HMGB1, IL33R, KDM4C, MRPL32, NF1, NTNG2, NUDT9, RALGAPA2, RASGRF2, REEP3, RPL7, SCAP, SETD6, SLC8A3, SPTBN5, TMC2, TPTE2, TRIOBP

Column: pone.0128688.s004.docx-0-Candidate_gene
Caption: 51 and 32 candidate genes for GMM, AWD and CMF breed, respectively (Table 2, **S1**)  The main candidate genes of specific selections in GMM.(DOCX)  Click here for additional data file
Genes (29): ALDOA, ARFGEF1, CCNB2, CCNH, CYP27A1, EDAR, EEFSEC, EIF3F, EPS8, EXOC6B, GHR, GRID2, IGSF10, NTN4, OR10H1, PCED1B, PDS5B, PDZRN4, PLCE1, PLSCR2, RABGAP1L, RNF180, SETBP1, SORCS2, STK32B, SUFU, TMBIM1, TMEM154, TTC28

Column: pone.0128688.s006.docx-0-Candidate_gene
Caption: candidate genes for GMM, AWD and CMF breed, respectively (Table 2, S1, S2 and **S3**)  The main candidate genes of specific selections in CMF.(DOCX)  Click here for additional data file
Genes (16): CCSER1, DERA, EEF1A1, GRM8, NKAIN2, PDGFD, PHKG1, PPP1CC, PRKAA1, SHISA9, SLC16A1, SLC27A6, SOCS3, TECRL, TET1, TNFAIP3
